Paper: PMC11845788
Gene lists read by software from the paper's tables and supplementary files (Rummagene). Names were converted to human gene symbols, whatever the organism studied; row order is not kept.

Column: 41420_2025_Article_2351.nxml-Table_1-Unnamed_1
Genes (5): SLC27A1, FABP1, FFAR4, FABP5, FABP4
